Paper: PMC6563988
Source: Rummagene, which extracts columns of genes from supplementary tables. Genes are given as human symbols even where the study used another organism, and not in the table's order.

Column: pone.0217690.s002.xlsx-ABUNDANCE-Unnamed_1; pone.0217690.s002.xlsx-PHOSPHORYLATION-Unnamed_1
Caption: Proteoform analyses.Raw protein abundance and phosphorylation data from MS Analyses. These data were submitted to the NASA Life Science Data Archive (https://lsda.jsc.nasa.gov/).(XLSX)  Click here for additional data file
Genes (58): ACADS, ACADVL, ACSM2B, ACTA1, ACTC1, ACTG2, ACTN2, AK1, ALB, ALDOA, ANKRD2, ATXN3, BEST3, CA3, CASQ1, CFL1, CKM, DES, DLD, EEF1A1, ENO3, FABP3, HBA1, HBB, HBD, HSPB1, HSPB7, IMMT, KRT1, KRT10, KRT2, KRT6A, KRT9, LTN1, MACF1, MB, METTL18, MYBPC1, MYH1, MYH2, MYH7, MYL1, MYL11, MYO19, NEB, PKM, PPP4R4, PYGM, RDX, S100A13, SDHA, TNNC2, TNNT1, TNNT3, TPM1, TPM2, TRIM72, UQCRFS1
